Source: Rummagene, which extracts columns of genes from supplementary tables. Genes are given as human symbols even where the study used another organism, and not in the table's order.

Genes (5): GP1BA, GZMH, MAP2K1, HERPUD1, HLA-DOB
Column: ADVS-12-e03979-s002.docx-0-Gene_Symbol

Paper: PMC12667482
